Paper: PMC11877134
Gene lists read by software from the paper's tables and supplementary files (Rummagene). Names were converted to human gene symbols, whatever the organism studied; row order is not kept.

Column: CNS-31-e70297-s001.xlsx-Sheet1-Gene_syymbol
Genes (154): ACAD9 NDUFAF6 NDUFA13 SNCA POLRMT NFKB1 IL1B MT-ND2 NDUFAF3 NDUFAF2 TP53 GCG HSPA9 COX15 NDUFA11 AARS2 LARS2 CYP2E1 SURF1 TIMMDC1 TSFM COX10 TTC19 FMO5 STK11 MT-ND4L COX5A ATP5F1E ATP5F1A HADHB MT-ATP8 TYMP UQCRQ CHAT PDHA1 WARS2 EIF2AK3 ISM1 ISCA1 TRDN IL6 SLC25A4 PPP1R3A NARS2 VDAC1 TWNK MT-ND6 NDUFAF1 MPV17 SOD1 COX8A NLRP3 SUCLG1 ECHS1 SDHD SLC16A2 SUCLA2 TFAM ISCA2 PINK1 ST6GALNAC4 NDUFV1 NDUFAF4 TF AIFM1 NDUFS2 NDUFS8 TNF MT-ND4 TFB1M ASXL3 GAREM2 OPA1 TMEM70 HADHA BCS1L BOLA3 NUBPL NDUFS7 RYR2 IBA57 NDUFV2 POLG NDUFAF5 RRM2B ATPAF2 TRMU MGME1 SCO1 TACO1 CHCHD10 MFF LYRM7 SDHA GFM1 EIF2AK4 FASTKD2 TK2 SLC25A24 NDUFS1 YARS2 GLP1R MT-CO1 FOXRED1 TMEM126B NDUFA10 FBXL4 COX20 CYP51A1 ABCA3 PMPCB COA3 SLC19A3 COX4I1 FARS2 DGUOK FDX2 MMP2 ICAM1 MT-CO3 GFM2 COX6B1 DRD3 MT-CO2 PET100 NDUFS3 SCO2 POLG2 NDUFB11 CCL2 MT-ND5 SLC2A1 LRPPRC NDUFS6 NAT1 NDUFS4 MT-ND3 SLC22A5 AGT UQCC2 CYCS MT-CYB SERPINA12 POLGARF MTFMT SDHB DNM1L UQCRC2 MT-ND1 MT-ATP6 HMOX1 GDF15 MTO1 NFU1
